Source: Rummagene, which extracts columns of genes from supplementary tables. Genes are given as human symbols even where the study used another organism, and not in the table's order.

Genes (6): NME8 DNAL1 DNAI1 DNAI2 DNAH9 DNAH5
Column: fmolb-12-1547152.nxml-TABLE_1-Outer_dynein_arm

Genes (7): DNAAF5 DNAAF4 DNAAF3 DNAAF11 DNAAF1 DNAAF19 DNAAF2
Column: fmolb-12-1547152.nxml-TABLE_1-Outer_and_inner_dynein_arm

Paper: PMC11965691
